Source: Rummagene, which extracts columns of genes from supplementary tables. Genes are given as human symbols even where the study used another organism, and not in the table's order.

Genes (5): BCL2L2-PABPN1 RB1CC1 NGRN MTMR11 MYNN
Column: NIHMS1607577-supplement-2.xlsx-Supplementary_Table_5e_TCGA_Amp-Unnamed_114
Caption: Kampala. Of these, 118 comprised our discovery cohort and 89 comprised our extension cohort (**Supplementary Tables 1**)

Genes (5): STMN2 LRTM3 RUSC1 MAGEF1 LINS1
Column: NIHMS1607577-supplement-2.xlsx-Supplementary_Table_5e_TCGA_Amp-Unnamed_124
Caption: Kampala. Of these, 118 comprised our discovery cohort and 89 comprised our extension cohort (**Supplementary Tables 1**)

Genes (5): DDHD2 SELENOS ZBBX NALF1 LCE2B
Column: NIHMS1607577-supplement-2.xlsx-Supplementary_Table_5e_TCGA_Amp-Unnamed_129
Caption: Kampala. Of these, 118 comprised our discovery cohort and 89 comprised our extension cohort (**Supplementary Tables 1**)

Genes (5): BIVM-ERCC5 ACP6 ADGRA2 ISLR2 ACTRT3
Column: NIHMS1607577-supplement-2.xlsx-Supplementary_Table_5e_TCGA_Amp-Unnamed_139
Caption: Kampala. Of these, 118 comprised our discovery cohort and 89 comprised our extension cohort (**Supplementary Tables 1**)

Genes (12): PARP4 FASN ARSA ATP7B ALPI IGF2R ARCN1 CDC34 RUNX2 DNASE1L3 CDH8 RLN1
Column: NIHMS1607577-supplement-2.xlsx-Supplementary_Table_5f_TCGA_Del-Unnamed_11
Caption: Kampala. Of these, 118 comprised our discovery cohort and 89 comprised our extension cohort (**Supplementary Tables 1**)

Genes (15): GAA CIRBP CCND3 KIF25 BRCA2 ALPP SERPINA3 BIK FXYD2 CES1 ALOX5AP EPHA3 ADAM10 APP RLN2
Column: NIHMS1607577-supplement-2.xlsx-Supplementary_Table_5f_TCGA_Del-Unnamed_12
Caption: Kampala. Of these, 118 comprised our discovery cohort and 89 comprised our extension cohort (**Supplementary Tables 1**)

Genes (16): SLC1A1 ANGPT2 LPA AKT1 CETP TSPO FHIT CDC5L GCGR RCBTB2 ATP5PF ATP12A CXCR5 ALPG CNN2 AQP9
Column: NIHMS1607577-supplement-2.xlsx-Supplementary_Table_5f_TCGA_Del-Unnamed_13
Caption: Kampala. Of these, 118 comprised our discovery cohort and 89 comprised our extension cohort (**Supplementary Tables 1**)

Genes (16): CBL MPPED1 MAS1 SMARCA2 UTS2R ATP5PO B2M CPB2 FLNB KIF1A DNAH8 CFD BDKRB1 CNGB1 BLK ATP7B
Column: NIHMS1607577-supplement-2.xlsx-Supplementary_Table_5f_TCGA_Del-Unnamed_14
Caption: Kampala. Of these, 118 comprised our discovery cohort and 89 comprised our extension cohort (**Supplementary Tables 1**)

Genes (16): BRCA2 MAP3K4 BOK CTSB CSNK2A2 VLDLR GBE1 CHKB ELF1 BACH1 CD3D ARID3A BDKRB2 GPS1 SLC29A1 BNIP2
Column: NIHMS1607577-supplement-2.xlsx-Supplementary_Table_5f_TCGA_Del-Unnamed_15
Caption: Kampala. Of these, 118 comprised our discovery cohort and 89 comprised our extension cohort (**Supplementary Tables 1**)

Genes (16): PUM3 CYLD ESD CALM1 FOXK2 CD3E BAGE DEFA1 EFNA2 GCLC GPR27 CDK8 AFDN BUB1B CHRND CPT1B
Column: NIHMS1607577-supplement-2.xlsx-Supplementary_Table_5f_TCGA_Del-Unnamed_16
Caption: Kampala. Of these, 118 comprised our discovery cohort and 89 comprised our extension cohort (**Supplementary Tables 1**)

Genes (17): OPRM1 HTR1F CDX2 TMEM50B GLO1 APC CYP2D7 DEFA3 CAPN3 SERPINA6 RCL1 CD3G GNAO1 ELANE FOXO1 CHRNG MAFG
Column: NIHMS1607577-supplement-2.xlsx-Supplementary_Table_5f_TCGA_Del-Unnamed_17
Caption: Kampala. Of these, 118 comprised our discovery cohort and 89 comprised our extension cohort (**Supplementary Tables 1**)

Genes (17): FOXN3 NPTX1 GLP1R MLNR MITF GOT2 CKMT1B CYP2D6 PRKN TRIM23 DEFA4 RUNX1 GAMT DMRT2 RCBTB2 COL4A3 CHEK1
Column: NIHMS1607577-supplement-2.xlsx-Supplementary_Table_5f_TCGA_Del-Unnamed_18
Caption: Kampala. Of these, 118 comprised our discovery cohort and 89 comprised our extension cohort (**Supplementary Tables 1**)

Genes (17): DEFA5 COL4A4 GPX4 ARSB CPB2 CHGA P4HB PCMT1 CBR1 CNTN3 CYB5R3 CYP19A1 DDX6 GSTA1 KIFC3 INSL6 GTF2F2
Column: NIHMS1607577-supplement-2.xlsx-Supplementary_Table_5f_TCGA_Del-Unnamed_19
Caption: Kampala. Of these, 118 comprised our discovery cohort and 89 comprised our extension cohort (**Supplementary Tables 1**)

Genes (17): TYMP DEFA6 ELF1 GZMM PDHB PDCD2 KANK1 MMP2 DPAGT1 ACHE ALDH7A1 DUT CBR3 PDE6G CKB GSTA2 COL6A3
Column: NIHMS1607577-supplement-2.xlsx-Supplementary_Table_5f_TCGA_Del-Unnamed_20
Caption: Kampala. Of these, 118 comprised our discovery cohort and 89 comprised our extension cohort (**Supplementary Tables 1**)

Genes (18): DEFB1 PYCR1 CRIP1 POU1F1 MMP15 BHMT CXADR EPB42 PLG ESD HMGB1 PALM EP300 AK3 DTYMK ETS1 AKR1B1 GSTA3
Column: NIHMS1607577-supplement-2.xlsx-Supplementary_Table_5f_TCGA_Del-Unnamed_21
Caption: Kampala. Of these, 118 comprised our discovery cohort and 89 comprised our extension cohort (**Supplementary Tables 1**)

Genes (18): FLI1 PROS1 PSMB1 BTF3 GSTA4 PCYT2 CRIP2 MT1A ARF5 ACSL3 FBLN1 POLR2E DEFB4A RCAN1 HTR2A FBN1 SPATA6L FGF9
Column: NIHMS1607577-supplement-2.xlsx-Supplementary_Table_5f_TCGA_Del-Unnamed_22
Caption: Kampala. Of these, 118 comprised our discovery cohort and 89 comprised our extension cohort (**Supplementary Tables 1**)

Genes (18): FOXO1 CAMK4 KPNA3 FGF7 MT1B GBX2 CDC37L1 PTPRG CLN8 RPS6KA2 GABPA POLRMT GUCA1A OPN1SW DIO3 RAC3 XRCC6 SLC37A4
Column: NIHMS1607577-supplement-2.xlsx-Supplementary_Table_5f_TCGA_Del-Unnamed_23
Caption: Kampala. Of these, 118 comprised our discovery cohort and 89 comprised our extension cohort (**Supplementary Tables 1**)

Genes (18): FLT1 GART NAGA RFNG FDFT1 ZNG1A DYNC1H1 SLC22A1 GPC1 PRTN3 LCP1 CAMLG GABPB1 BPGM GUCA1B ROBO1 MT1E GRIK4
Column: NIHMS1607577-supplement-2.xlsx-Supplementary_Table_5f_TCGA_Del-Unnamed_24
Caption: Kampala. Of these, 118 comprised our discovery cohort and 89 comprised our extension cohort (**Supplementary Tables 1**)

Genes (18): GALK2 PTBP1 EIF5 MAB21L1 ROBO2 CAST HCRTR2 GATA4 GRIK1 SLC22A3 MT1F DMRT3 FLT3 BRAF NDUFA6 H2AX MRPL12 GPR35
Column: NIHMS1607577-supplement-2.xlsx-Supplementary_Table_5f_TCGA_Del-Unnamed_25
Caption: Kampala. Of these, 118 comprised our discovery cohort and 89 comprised our extension cohort (**Supplementary Tables 1**)

Genes (17): CALD1 MSR1 HMBS ATXN7 GANC IFNAR1 SNU13 HSP90AB1 CCNB1 MT1G HDLBP RPS15 SLC22A2 SECTM1 DOCK8 GJA3 SMAD9
Column: NIHMS1607577-supplement-2.xlsx-Supplementary_Table_5f_TCGA_Del-Unnamed_26
Caption: Kampala. Of these, 118 comprised our discovery cohort and 89 comprised our extension cohort (**Supplementary Tables 1**)

Genes (17): CALU SOD2 IFNAR2 PMM1 HSPA8 SGSH TMF1 STK11 GATM MT1H MSRA GJB2 AGFG1 NEK3 EML1 CCNH IL17A
Column: NIHMS1607577-supplement-2.xlsx-Supplementary_Table_5f_TCGA_Del-Unnamed_27
Caption: Kampala. Of these, 118 comprised our discovery cohort and 89 comprised our extension cohort (**Supplementary Tables 1**)

Genes (16): TCF3 CDK7 WNT5A GPR12 PDGFRL IFNGR2 CAPZA2 GCHFR TBCD TBXT PPARA HTR2B IL10RA MCM3 GALC PCDH8
Column: NIHMS1607577-supplement-2.xlsx-Supplementary_Table_5f_TCGA_Del-Unnamed_28
Caption: Kampala. Of these, 118 comprised our discovery cohort and 89 comprised our extension cohort (**Supplementary Tables 1**)

Genes (18): IL10RB MADCAM1 CBX4 MLNR CASP2 SLC7A2 MT1M TBP UBL3 MDFI SP110 MAPK11 PDIA3 STT3A KCNV2 BRF1 SLMAP CDO1
Column: NIHMS1607577-supplement-2.xlsx-Supplementary_Table_5f_TCGA_Del-Unnamed_29
Caption: Kampala. Of these, 118 comprised our discovery cohort and 89 comprised our extension cohort (**Supplementary Tables 1**)

Genes (17): RANGAP1 ACOX2 INPP5D SLC16A3 KCNE1 TUSC3 CETN3 GLIS3 CAV1 KCNJ1 GTF2F2 GTF2A2 RB1 TCP1 HSP90AA1 PLPP2 MEA1
Column: NIHMS1607577-supplement-2.xlsx-Supplementary_Table_5f_TCGA_Del-Unnamed_30
Caption: Kampala. Of these, 118 comprised our discovery cohort and 89 comprised our extension cohort (**Supplementary Tables 1**)

Genes (16): CAV2 MT1X CHD1 TNKS KCNJ5 HGS HDC MEP1A MED16 CGGBP1 NCAM2 IRS1 MAPK12 RFC3 IFI27 GTF3A
Column: NIHMS1607577-supplement-2.xlsx-Supplementary_Table_5f_TCGA_Del-Unnamed_31
Caption: Kampala. Of these, 118 comprised our discovery cohort and 89 comprised our extension cohort (**Supplementary Tables 1**)

Genes (17): TMPRSS15 CADPS LMTK1 RFXAP MT2A CKMT2 DYNLT2 ITPK1 SBF1 MOCS1 KCNJ13 ONECUT1 PLPP6 VWA5A MTMR7 CDK5 FSTL3
Column: NIHMS1607577-supplement-2.xlsx-Supplementary_Table_5f_TCGA_Del-Unnamed_32
Caption: Kampala. Of these, 118 comprised our discovery cohort and 89 comprised our extension cohort (**Supplementary Tables 1**)

Genes (17): SUCLG2 HMGB1 JAG2 EIF4A3 NUCLEOLIN MT3 MCAM ERCC8 MYOM2 SREBF2 ITPKA TPT1 DYNLT1 CFTR APC2 ITSN1 MMUT
Column: NIHMS1607577-supplement-2.xlsx-Supplementary_Table_5f_TCGA_Del-Unnamed_33
Caption: Kampala. Of these, 118 comprised our discovery cohort and 89 comprised our extension cohort (**Supplementary Tables 1**)

Genes (17): SLC5A3 THBS2 NFKBIE DLGAP2 AP3S1 HESX1 KMT2A PHKB KLC1 NDUFA10 ALYREF TCF20 TRPC4 ABCA7 CHRM2 IVD HTR2A
Column: NIHMS1607577-supplement-2.xlsx-Supplementary_Table_5f_TCGA_Del-Unnamed_34
Caption: Kampala. Of these, 118 comprised our discovery cohort and 89 comprised our extension cohort (**Supplementary Tables 1**)

Genes (17): POLR2C UQCR11 WASHC1 TEF MARK3 LIPC PDX1 MFHAS1 UBA3 BAIAP2 SOD1 EZR TNFSF11 COX7C NFYA AP1S1 NFRKB
Column: NIHMS1607577-supplement-2.xlsx-Supplementary_Table_5f_TCGA_Del-Unnamed_35
Caption: Kampala. Of these, 118 comprised our discovery cohort and 89 comprised our extension cohort (**Supplementary Tables 1**)

Genes (17): CRHBP CLCN1 KPNA3 LTK VIP MAGI1 NEU2 SUCLA2 PEX6 UPK3A RBL2 ATXN3 RAB40B SBNO2 SON ARHGEF10 NRGN
Column: NIHMS1607577-supplement-2.xlsx-Supplementary_Table_5f_TCGA_Del-Unnamed_36
Caption: Kampala. Of these, 118 comprised our discovery cohort and 89 comprised our extension cohort (**Supplementary Tables 1**)

Genes (15): PSMD6 SALL1 NDUFB1 ARHGAP45 RNASET2 KBTBD11 HAPLN1 NPPC LCP1 HSPA13 CPA1 OPCML MAP1A PGC WNT7B
Column: NIHMS1607577-supplement-2.xlsx-Supplementary_Table_5f_TCGA_Del-Unnamed_37
Caption: Kampala. Of these, 118 comprised our discovery cohort and 89 comprised our extension cohort (**Supplementary Tables 1**)

Genes (17): CELSR1 FSCN2 ARL6IP5 MEIS2 SYNJ2 PAFAH1B2 CCL17 SERPINA5 DLC1 MAB21L1 TSC22D1 PAX3 CSF2 CPA2 TIAM1 PGK2 SHC2
Column: NIHMS1607577-supplement-2.xlsx-Supplementary_Table_5f_TCGA_Del-Unnamed_38
Caption: Kampala. Of these, 118 comprised our discovery cohort and 89 comprised our extension cohort (**Supplementary Tables 1**)

Genes (17): CUX1 CCNA1 NARF PPP6R2 SPAG11B DAZAP1 PKHD1 TPTE NECTIN1 RPP14 SERPINA1 SMAD9 CSNK1G3 LATS1 CCL22 MFAP1 PDCD1
Column: NIHMS1607577-supplement-2.xlsx-Supplementary_Table_5f_TCGA_Del-Unnamed_39
Caption: Kampala. Of these, 118 comprised our discovery cohort and 89 comprised our extension cohort (**Supplementary Tables 1**)

Genes (17): FGF22 RPS25 CX3CL1 QKI DCLK1 NRIP1 MIPEP FBXO25 POLH SERPINA4 VCAN DLD FAM107A PDE6D ZBED4 MYO1E DCXR
Column: NIHMS1607577-supplement-2.xlsx-Supplementary_Table_5f_TCGA_Del-Unnamed_40
Caption: Kampala. Of these, 118 comprised our discovery cohort and 89 comprised our extension cohort (**Supplementary Tables 1**)

Genes (17): PPP2R5C SIAH1 MYO5A SERPINE2 RBX1 PPP2R5D SC5D PDZRN3 DMXL1 FGF20 SYNJ1 WTAP DPP6 ANAPC11 KL NEK3 SPMAP2
Column: NIHMS1607577-supplement-2.xlsx-Supplementary_Table_5f_TCGA_Del-Unnamed_41
Caption: Kampala. Of these, 118 comprised our discovery cohort and 89 comprised our extension cohort (**Supplementary Tables 1**)

Genes (17): SCO2 ITM2B PPP1R7 SIRT7 SLC26A3 SCN2B LGMN MBD3 CNOT7 FRMD4B PABPC3 CLDN8 SLC6A2 DHFR PRIM2 AKAP12 NEDD4
Column: NIHMS1607577-supplement-2.xlsx-Supplementary_Table_5f_TCGA_Del-Unnamed_42
Caption: Kampala. Of these, 118 comprised our discovery cohort and 89 comprised our extension cohort (**Supplementary Tables 1**)

Genes (17): PTK7 EFNA5 PSMD1 ADAMTS1 MTRF1 UST CCDC40 PCDH8 PKDREJ ZDHHC2 TASOR SCN4B EN2 MIER2 PLCB2 PSMC1 SLC12A3
Column: NIHMS1607577-supplement-2.xlsx-Supplementary_Table_5f_TCGA_Del-Unnamed_43
Caption: Kampala. Of these, 118 comprised our discovery cohort and 89 comprised our extension cohort (**Supplementary Tables 1**)

Genes (17): PCSK4 PDE10A MOK F2R ADGRG1 UBL3 PTMA ST3GAL4 NPLOC4 PRPH2 EPHA1 NUP50 RYBP URB1 UTP14C PINX1 MAPK6
Column: NIHMS1607577-supplement-2.xlsx-Supplementary_Table_5f_TCGA_Del-Unnamed_44
Caption: Kampala. Of these, 118 comprised our discovery cohort and 89 comprised our extension cohort (**Supplementary Tables 1**)

Genes (16): SORL1 EPHB4 WDR45B FAM174C N4BP1 FRY RB1 RHAG KATNA1 TNFAIP2 TOB2 AGPAT5 CRYZL1 CHMP2B F2RL1 RAB27A
Column: NIHMS1607577-supplement-2.xlsx-Supplementary_Table_5f_TCGA_Del-Unnamed_45
Caption: Kampala. Of these, 118 comprised our discovery cohort and 89 comprised our extension cohort (**Supplementary Tables 1**)

Genes (17): RAD51 RNF126 EPHB6 LRIG1 CBX8 LPAR6 F2RL2 TRAF3 RFC3 RABL2B SRPRA SAG SRF CEP43 DEFB103B NUP93 DOP1B
Column: NIHMS1607577-supplement-2.xlsx-Supplementary_Table_5f_TCGA_Del-Unnamed_46
Caption: Kampala. Of these, 118 comprised our discovery cohort and 89 comprised our extension cohort (**Supplementary Tables 1**)

Genes (17): RFXAP PACSIN2 SLC25A15 MTUS1 VRK1 KCNE2 SLC12A1 ERC2 EPO FBN2 RPTOR TBCC ST14 WDR18 CCL20 SCAF8 HERPUD1
Column: NIHMS1607577-supplement-2.xlsx-Supplementary_Table_5f_TCGA_Del-Unnamed_47
Caption: Kampala. Of these, 118 comprised our discovery cohort and 89 comprised our extension cohort (**Supplementary Tables 1**)

Genes (17): BAHCC1 APPL1 REXO1 LHFPL6 TFAP2B RWDD2B FER RNF6 WARS1 SP100 TRMT9B TAB2 EZH2 SORD GRAMD4 TAGLN IRX5
Column: NIHMS1607577-supplement-2.xlsx-Supplementary_Table_5f_TCGA_Del-Unnamed_48
Caption: Kampala. Of these, 118 comprised our discovery cohort and 89 comprised our extension cohort (**Supplementary Tables 1**)

Genes (17): CSMD1 DNAJA2 TECTA CRISP2 RPL21 PLPPR3 OLIG2 SPP2 RNF213 FLNC SASH1 TTLL12 SPINT1 FOXD1 FOXP1 XRCC3 TRIM13
Column: NIHMS1607577-supplement-2.xlsx-Supplementary_Table_5f_TCGA_Del-Unnamed_49
Caption: Kampala. Of these, 118 comprised our discovery cohort and 89 comprised our extension cohort (**Supplementary Tables 1**)

Genes (17): GBX1 SCG2 USPL1 KATNB1 THY1 SRP14 MLC1 USP16 VEGFA MTMR9 GDF9 OR4F17 YY1 ARHGEF3 SGCG SYNE1 DUS1L
Column: NIHMS1607577-supplement-2.xlsx-Supplementary_Table_5f_TCGA_Del-Unnamed_50
Caption: Kampala. Of these, 118 comprised our discovery cohort and 89 comprised our extension cohort (**Supplementary Tables 1**)

Genes (17): PLA2G7 UPK2 FN3K CUL3 ZC3H7B GPR68 ZNF267 GNB2 MCPH1 KLF16 IL17RD GLRX TCF12 CCT8 MTHFD1L MRPS31 SLC7A1
Column: NIHMS1607577-supplement-2.xlsx-Supplementary_Table_5f_TCGA_Del-Unnamed_51
Caption: Kampala. Of these, 118 comprised our discovery cohort and 89 comprised our extension cohort (**Supplementary Tables 1**)

Genes (16): ZNF202 NUDT21 BTG3 KIAA0930 PXK THBS1 TPT1 GPR22 TCL1A GTF2H2 PPP1R3B ENGASE IPCEF1 KISS1R TFEB DGKD
Column: NIHMS1607577-supplement-2.xlsx-Supplementary_Table_5f_TCGA_Del-Unnamed_52
Caption: Kampala. Of these, 118 comprised our discovery cohort and 89 comprised our extension cohort (**Supplementary Tables 1**)

Genes (16): PER2 N4BP2L2 GZMA TP53BP1 SUPT3H TRPC4 GPR65 ADAMTS5 MAPK8IP2 ASPSCR1 GPR37 BARX2 CNOT1 FEZF2 TIAM2 SOX7
Column: NIHMS1607577-supplement-2.xlsx-Supplementary_Table_5f_TCGA_Del-Unnamed_53
Caption: Kampala. Of these, 118 comprised our discovery cohort and 89 comprised our extension cohort (**Supplementary Tables 1**)

Genes (15): OLFM4 GZMK ZPR1 ZNF423 LRRFIP1 CARD14 EBLN2 TYRO3 LTN1 GRM8 PLXNB2 TUBA3C GCM1 MIDN FAM167A
Column: NIHMS1607577-supplement-2.xlsx-Supplementary_Table_5f_TCGA_Del-Unnamed_54
Caption: Kampala. Of these, 118 comprised our discovery cohort and 89 comprised our extension cohort (**Supplementary Tables 1**)

Genes (17): GPR55 ZMYM2 FBXO5 MNX1 R3HDM4 HEXB CLDN17 CYBC1 KCNK5 SLC30A4 SLC35G5 RPGRIP1L POSTN USP2 BRD1 DLK1 SHQ1
Column: NIHMS1607577-supplement-2.xlsx-Supplementary_Table_5f_TCGA_Del-Unnamed_55
Caption: Kampala. Of these, 118 comprised our discovery cohort and 89 comprised our extension cohort (**Supplementary Tables 1**)

Genes (16): ZNF654 PCSK7 ARHGAP8 EIF3J IFT88 HINT1 HEMK2 AGFG2 CHMP6 CCNK TRIP12 TMEM259 HSPH1 NCR2 RGS17 ARL2BP
Column: NIHMS1607577-supplement-2.xlsx-Supplementary_Table_5f_TCGA_Del-Unnamed_56
Caption: Kampala. Of these, 118 comprised our discovery cohort and 89 comprised our extension cohort (**Supplementary Tables 1**)

Genes (16): CACNA2D3 MTA1 UBE4A HMGCR TNFSF11 TBC1D22A TPGS1 ECEL1 ORC6 JMJD7-PLA2G4B USP25 DLL1 FN3KRP MED20 HTR5A SUGT1
Column: NIHMS1607577-supplement-2.xlsx-Supplementary_Table_5f_TCGA_Del-Unnamed_57
Caption: Kampala. Of these, 118 comprised our discovery cohort and 89 comprised our extension cohort (**Supplementary Tables 1**)

Genes (17): SLC25A27 OGFOD3 DONSON TP53TG3 EIF4E2 SUCLA2 TTLL1 IFRD1 HSD17B4 LMOD3 EI24 CNMD REEP6 RPS6KA5 FAM86B1 SNAP23 MRPL18
Column: NIHMS1607577-supplement-2.xlsx-Supplementary_Table_5f_TCGA_Del-Unnamed_58
Caption: Kampala. Of these, 118 comprised our discovery cohort and 89 comprised our extension cohort (**Supplementary Tables 1**)

Genes (15): HUNK HSPA4 IMPDH1 BAG2 FEZ1 ADAMTS9 ERI1 WBP4 TRIP11 GRIN3B SAMM50 ALDH1A2 ZNF750 HDAC4 CLDN20
Column: NIHMS1607577-supplement-2.xlsx-Supplementary_Table_5f_TCGA_Del-Unnamed_59
Caption: Kampala. Of these, 118 comprised our discovery cohort and 89 comprised our extension cohort (**Supplementary Tables 1**)

Genes (17): ATXN10 TOX3 NOX3 ARHGAP32 POLR1C HTR1A MISP USP8 ABHD6 TSC22D1 FAAP100 RBM11 FARP2 INSIG1 AKAP11 LONRF1 BAG5
Column: NIHMS1607577-supplement-2.xlsx-Supplementary_Table_5f_TCGA_Del-Unnamed_60
Caption: Kampala. Of these, 118 comprised our discovery cohort and 89 comprised our extension cohort (**Supplementary Tables 1**)

Genes (16): C2CD2L CCNB2 IRF5 MAD2L1BP IL3 TAFA5 LRTM1 RP1L1 TFB1M CFAP263 PLK5 FARSB EXOSC8 CCNA1 ATP5MJ TSPAN10
Column: NIHMS1607577-supplement-2.xlsx-Supplementary_Table_5f_TCGA_Del-Unnamed_61
Caption: Kampala. Of these, 118 comprised our discovery cohort and 89 comprised our extension cohort (**Supplementary Tables 1**)

Genes (17): SLC28A2 TRAM2 CLDN23 C2CD4C MPZL2 KCND2 ARL4C CEP15 CFAP20 CDC42BPB CBX2 SNX9 IL4 SMIM11 SULT4A1 MTMR6 FNDC3A
Column: NIHMS1607577-supplement-2.xlsx-Supplementary_Table_5f_TCGA_Del-Unnamed_62
Caption: Kampala. Of these, 118 comprised our discovery cohort and 89 comprised our extension cohort (**Supplementary Tables 1**)

Genes (14): PDS5B RAMP1 MPC1 VPS37A CUL7 KCNH2 RIBC2 HYOU1 PROK2 CCPG1 TCL1B IL5 BRD7 DCLK1
Column: NIHMS1607577-supplement-2.xlsx-Supplementary_Table_5f_TCGA_Del-Unnamed_63
Caption: Kampala. Of these, 118 comprised our discovery cohort and 89 comprised our extension cohort (**Supplementary Tables 1**)

Genes (17): PPP1R27 NMUR1 ABCA4 GCNT3 C19orf25 ATP5MG PLLP MIS18A ZMYM5 SGCZ IL6ST ARFGAP3 VWA8 UNC93A THOC7 KEL RCAN2
Column: NIHMS1607577-supplement-2.xlsx-Supplementary_Table_5f_TCGA_Del-Unnamed_64
Caption: Kampala. Of these, 118 comprised our discovery cohort and 89 comprised our extension cohort (**Supplementary Tables 1**)

Genes (15): DEFB104A ADAMTS8 ZC3H13 TECPR2 MTRF1L ABL2 STK25 CRISP3 LAMB1 IL9 SLC38A10 SMC1B KL COPS2 ATP8B3
Column: NIHMS1607577-supplement-2.xlsx-Supplementary_Table_5f_TCGA_Del-Unnamed_65
Caption: Kampala. Of these, 118 comprised our discovery cohort and 89 comprised our extension cohort (**Supplementary Tables 1**)

Genes (16): CBARP TGM5 TREH DNPH1 LEP KBTBD8 RMND1 SPART LPCAT2 IL13 ITM2B TBC1D16 CSDC2 ACADM GOLGA5 COPS8
Column: NIHMS1607577-supplement-2.xlsx-Supplementary_Table_5f_TCGA_Del-Unnamed_66
Caption: Kampala. Of these, 118 comprised our discovery cohort and 89 comprised our extension cohort (**Supplementary Tables 1**)

Genes (17): HEATR3 TEPSIN PRAG1 LRCH1 CEP164 FBLN5 MTRF1 IRF1 ADAR CAPN10 RRP7A PIGB CIMAP1D SLC25A26 CNPY3 PHF10 LRCH4
Column: NIHMS1607577-supplement-2.xlsx-Supplementary_Table_5f_TCGA_Del-Unnamed_67
Caption: Kampala. Of these, 118 comprised our discovery cohort and 89 comprised our extension cohort (**Supplementary Tables 1**)

Genes (17): FAM3D ADORA1 PPIP5K1 UTP14C ERMARD QTGAL ISL1 SETD4 INTS6 MCM7 SIVA1 SLC38A7 IGSF9B MCAT SP140 ADAMTSL5 FRS3
Column: NIHMS1607577-supplement-2.xlsx-Supplementary_Table_5f_TCGA_Del-Unnamed_68
Caption: Kampala. Of these, 118 comprised our discovery cohort and 89 comprised our extension cohort (**Supplementary Tables 1**)

Genes (18): RBFOX3 PHLDB1 TDRP ADORA3 SECISBP2L NDUFS7 AGPAT4 PASK CYP46A1 OGFOD1 SLC22A7 NUP58 DESI1 DNAJB9 C3orf49 ITGA1 CKAP2 ABCA4
Column: NIHMS1607577-supplement-2.xlsx-Supplementary_Table_5f_TCGA_Del-Unnamed_69
Caption: Kampala. Of these, 118 comprised our discovery cohort and 89 comprised our extension cohort (**Supplementary Tables 1**)

Genes (18): NCAPD3 FRY TULP4 ABL2 DOK4 MEST AGL ITGA2 SNTN ERICH1 LCMT2 APOBEC2 NOTUM CLIC6 ATG4B NUFIP1 PAPOLA PARVB
Column: NIHMS1607577-supplement-2.xlsx-Supplementary_Table_5f_TCGA_Del-Unnamed_70
Caption: Kampala. Of these, 118 comprised our discovery cohort and 89 comprised our extension cohort (**Supplementary Tables 1**)

Genes (16): ACADM LPAR6 BCL2L10 VPS35 MET AK2 SH3BP4 ONECUT3 NBEA KCNN2 SYNPR PTPN21 NCAPH2 ARHGEF12 PLEKHG1 CAPN11
Column: NIHMS1607577-supplement-2.xlsx-Supplementary_Table_5f_TCGA_Del-Unnamed_71
Caption: Kampala. Of these, 118 comprised our discovery cohort and 89 comprised our extension cohort (**Supplementary Tables 1**)

Genes (19): AK4 KCNE4 ARID1B KIF2A CILK1 MEX3D MRPL39 RCOR1 LRRC45 SLC25A15 C8orf48 GTSE1 MKLN1 COQ9 ACTA1 ASB14 SIK3 RGCC RASGRP1
Column: NIHMS1607577-supplement-2.xlsx-Supplementary_Table_5f_TCGA_Del-Unnamed_72
Caption: Kampala. Of these, 118 comprised our discovery cohort and 89 comprised our extension cohort (**Supplementary Tables 1**)

Genes (18): NDUFA5 VSIG2 ALDH9A1 C21orf91 TMEM181 NGEF TNPO1 MYADML2 MED4 ENPP4 CIAPIN1 SERF2 PACS2 TAFA4 ZNF596 A4GALT ACTN2 LHFPL6
Column: NIHMS1607577-supplement-2.xlsx-Supplementary_Table_5f_TCGA_Del-Unnamed_73
Caption: Kampala. Of these, 118 comprised our discovery cohort and 89 comprised our extension cohort (**Supplementary Tables 1**)

Genes (17): PRSS57 ZBTB2 ZNF319 GNB5 CUL9 TRIM13 DNAJC15 PPP1R13B NDUFB2 BACE1 LECT2 NPB DNAJC28 MOV10L1 ADAR PPP4R2 ALPL
Column: NIHMS1607577-supplement-2.xlsx-Supplementary_Table_5f_TCGA_Del-Unnamed_74
Caption: Kampala. Of these, 118 comprised our discovery cohort and 89 comprised our extension cohort (**Supplementary Tables 1**)

Genes (18): SMOC2 DICER1 EPCIP CCDC57 SIRAL2 NOS3 USPL1 ARPP19 ALX3 PRSS55 NOD2 ADORA1 ALG5 SNED1 UBR2 PRICKLE2 TRIM29 LMNB1
Column: NIHMS1607577-supplement-2.xlsx-Supplementary_Table_5f_TCGA_Del-Unnamed_75
Caption: Kampala. Of these, 118 comprised our discovery cohort and 89 comprised our extension cohort (**Supplementary Tables 1**)

Genes (18): MRAP CNOT4 ADORA3 TTC38 GIGYF2 MRPS31 AMPD1 POU2F3 DAAM2 VPS36 KIF26A CFAP20DC SLC27A2 LNPEP TENT4B HEXD C8orf74 ULBP3
Column: NIHMS1607577-supplement-2.xlsx-Supplementary_Table_5f_TCGA_Del-Unnamed_76
Caption: Kampala. Of these, 118 comprised our discovery cohort and 89 comprised our extension cohort (**Supplementary Tables 1**)

Genes (17): DEFB105A LYSET GPR176 PHF11 NRCAM KCTD6 IFT54 PARP1 SAP18 AMPD2 HINFP LOX AKTIP DCPH1 CFAP298 SLC26A11 BICRAL
Column: NIHMS1607577-supplement-2.xlsx-Supplementary_Table_5f_TCGA_Del-Unnamed_77
Caption: Kampala. Of these, 118 comprised our discovery cohort and 89 comprised our extension cohort (**Supplementary Tables 1**)

Genes (14): CD2AP NRF1 AMY1A MAP3K7CL ARL13B ADSS2 UFM1 GINS3 ENDOV CD180 ZDHHC14 ANO7 DEFB106A MIOX
Column: NIHMS1607577-supplement-2.xlsx-Supplementary_Table_5f_TCGA_Del-Unnamed_78
Caption: Kampala. Of these, 118 comprised our discovery cohort and 89 comprised our extension cohort (**Supplementary Tables 1**)

Genes (17): N4BP2L2 OIP5 SCAF4 FRMD1 ZNF318 PRR5 DHFR2 NDRG4 SMAD5 AGL ORC5 AMY1B DEFB107A PRLH SOHLH2 OR8B8 NDUFAF8
Column: NIHMS1607577-supplement-2.xlsx-Supplementary_Table_5f_TCGA_Del-Unnamed_79
Caption: Kampala. Of these, 118 comprised our discovery cohort and 89 comprised our extension cohort (**Supplementary Tables 1**)

Genes (14): FTO JAM2 OR8G1 THAP4 AGT AMY1C SERPINE1 ENOX1 GPR132 TRMU YIPF3 MAN2A1 BAHD1 OLFM4
Column: NIHMS1607577-supplement-2.xlsx-Supplementary_Table_5f_TCGA_Del-Unnamed_80
Caption: Kampala. Of these, 118 comprised our discovery cohort and 89 comprised our extension cohort (**Supplementary Tables 1**)

Genes (16): PAX4 OR8B2 DNAH12 AMY2A MAP1B IRX6 USP49 CEP152 RCBTB1 AK2 POSTN EVA1C SERPINA10 DEFB130A SEPTIN3 ANKMY1
Column: NIHMS1607577-supplement-2.xlsx-Supplementary_Table_5f_TCGA_Del-Unnamed_81
Caption: Kampala. Of these, 118 comprised our discovery cohort and 89 comprised our extension cohort (**Supplementary Tables 1**)

Genes (18): IRX3 PCOLCE NUDT15 NEIL2 CCDC170 AMY2B ZNF451 PDE12 METRNL SAMSN1 PANX2 GJB6 ACAD8 GLRX5 SCLY MAPKBP1 MCC AK4
Column: NIHMS1607577-supplement-2.xlsx-Supplementary_Table_5f_TCGA_Del-Unnamed_82
Caption: Kampala. Of these, 118 comprised our discovery cohort and 89 comprised our extension cohort (**Supplementary Tables 1**)

Genes (17): PARVG ALDH9A1 MRPS6 USB1 RTF1 MEF2C EVL B3GAT1 DENND6A GPALPP1 ENPP7 ASB1 APCS SLC26A4 HSPH1 FBXO9 MYCT1
Column: NIHMS1607577-supplement-2.xlsx-Supplementary_Table_5f_TCGA_Del-Unnamed_83
Caption: Kampala. Of these, 118 comprised our discovery cohort and 89 comprised our extension cohort (**Supplementary Tables 1**)

Genes (17): WASF3 DCPS CERK SUPT20H MAP3K1 OXLD1 CAB39 GSKIP PIK3CG GNMT MGA XKR6 ALPL SHCBP1 ULBP2 APOA2 CADM2
Column: NIHMS1607577-supplement-2.xlsx-Supplementary_Table_5f_TCGA_Del-Unnamed_84
Caption: Kampala. Of these, 118 comprised our discovery cohort and 89 comprised our extension cohort (**Supplementary Tables 1**)

Genes (16): TNFRSF21 SUGT1 ULBP1 UGT1A10 CCDC137 MOCS2 ALX3 CINP PIP FASLG ZBTB44 SETD6 EFCAB6 DMXL2 THSD1 EOGT
Column: NIHMS1607577-supplement-2.xlsx-Supplementary_Table_5f_TCGA_Del-Unnamed_85
Caption: Kampala. Of these, 118 comprised our discovery cohort and 89 comprised our extension cohort (**Supplementary Tables 1**)

Genes (16): BAGE5 CYSLTR2 TINAG CNMD ASB2 ARL16 AMPD1 C3orf38 MICU3 VPS39 UGT1A8 THYN1 MSH3 PSME3IP1 RHOC CENPM
Column: NIHMS1607577-supplement-2.xlsx-Supplementary_Table_5f_TCGA_Del-Unnamed_86
Caption: Kampala. Of these, 118 comprised our discovery cohort and 89 comprised our extension cohort (**Supplementary Tables 1**)

Genes (17): WBP4 NAIP TMEM14A DDX25 AP4E1 ALG12 PODXL CPSF2 BAGE4 CHD9 AMPD2 CCDC66 ARNT PPP1R14C SPRYD7 UGT1A7 MCRIP1
Column: NIHMS1607577-supplement-2.xlsx-Supplementary_Table_5f_TCGA_Del-Unnamed_87
Caption: Kampala. Of these, 118 comprised our discovery cohort and 89 comprised our extension cohort (**Supplementary Tables 1**)

Genes (16): BAGE3 KCNK10 POLR2J ITFG1 NDUFS4 AMY1A RSPH3 NTM CRELD2 CCNDBP1 PRICKLE4 UGT1A6 COG6 PVALEF AKAP11 ASTN1
Column: NIHMS1607577-supplement-2.xlsx-Supplementary_Table_5f_TCGA_Del-Unnamed_88
Caption: Kampala. Of these, 118 comprised our discovery cohort and 89 comprised our extension cohort (**Supplementary Tables 1**)

Paper: PMC7498180 (part 8 of 10)
